Paper: PMC7989616
Gene lists read by software from the paper's tables and supplementary files (Rummagene). Names were converted to human gene symbols, whatever the organism studied; row order is not kept.

Column: bbab062.nxml--Target
Genes (41): AGTR1, IL10, CUL2, TLR2, BTK, DHODH, TNF, MRC1, BSG, PIK3CG, CSNK2A2, IMPDH1, BRD2, IL6, VEGFA, TBK1, IL1B, CCR5, IFNG, GAK, IL6R, MARK2, IMPDH2, RIPK1, HDAC2, SIGMAR1, CXCL8, PTGES2, JAK2, VCP, BRD4, PIK3CD, ACE2, IL1R1, TLR3, TLR6, LOX, DNMT1, TMEM97, LARP1, ABCC1
